Paper: PMC7010561
Gene lists read by software from the paper's tables and supplementary files (Rummagene). Names were converted to human gene symbols, whatever the organism studied; row order is not kept.

Column: v1.xml-Table_1-KEGG_path
Genes (5): CPT1A EIF1B ERCC1 HSD17B4 NCBP2

Column: v1.xml-Table_2-Symbol
Genes (5): EGR1 EGR2 KLF15 SP3 SP4
